Paper: PMC12705751
Gene lists read by software from the paper's tables and supplementary files (Rummagene). Names were converted to human gene symbols, whatever the organism studied; row order is not kept.

Column: 41398_2025_3724_MOESM1_ESM.docx-1-gene_name
Genes (135): AKR1B10, IDNK, CACNA2D3, ENTPD1, GDPD2, BTBD16, MXD1, NEUROD1, TUSC1, ANGPT4, GPR52, SKA3, ZNF43, AVPR2, SMG8, EQTN, GLMP, ICAM5, SMAD9, SPATA4, FOXC1, RORB, GOLGA7, SEPSECS, ZNF18, ARSJ, TBX21, ACSM5, LMNTD1, ALKBH5, MBD2, SLC7A10, PLK4, CPSF4L, B3GNT7, MRPL46, AMMECR1L, FIBIN, BCAS1, OR1F1, TNNT1, TMED4, DGAT2, PIPOX, CNIH4, CLSPN, SLC41A1, SLFN12, APOL6, IL21R, SLC2A14, C6orf15, ZNF823, HDDC2, TRPC6, ALKBH4, QPCT, UNC50, OASL, DSPP, EEF1AKMT2, ZIC4, NLRP14, TTC39C, LRRC9, SGCG, KDELR1, ADAM18, CNKSR3, SLC7A8, TAF5L, SCRT2, UTP14A, IFI35, ASB14, CYYR1, VSX2, ZNF707, DNAJC13, FABP6, CLPB, CENPA, EIF4A1, CCDC85A, ALPK2, PIGBOS1, CCDC89, TMEM184A, COQ8A, RCAN2, OMG, LMOD1, CTLA4, SLFN13, SLC35D3, FKBP5, RTKN2, ZFP30, HMGN5, SEZ6, TUBB3, TRPS1, ST3GAL6, MAPDA, ARHGEF5, SURF4, TRMT10B, GPR183, SMARCD3, PRH1, KLHDC1, GDF10, FIMP1, EVA1A, MED22, LGALS2, EXOC6, GTF2E1, CACNA1F, HAAO, CENPN, MRPL13, PCDHA12, FRA10AC1, CTSS, MRPS9, IGBP1, SGSM3, REL, RHCE, RETSAT, CDKL5, ZC2HC1B, FAM149A, KCNIP1

Column: 41398_2025_3724_MOESM1_ESM.docx-2-gene_name
Genes (68): HOXB3, CPSF4L, AKR1E2, FLG, TVP23A, GBGT1, PRAME, FGF14, ZNF613, KLF8, CTRB1, GLMP, VN1R2, C1QTNF1, HOXB9, AUNIP, RPP38, MAP3K1, SLFN13, TLX1, PPIAL4A, RTN4RL1, MYPN, KCNIP1, CHRND, TNNT3, ZNF474, VWC2, NCMAP, RPS6KA6, OR5K2, TNFAIP6, KCNK18, CLEC18A, NMRK2, ZNF662, PLA2G12A, LGALS2, CFAP97D1, ATP6V0C, GPR52, CXCL10, ALOX5AP, SKOR2, FAM124B, SMG8, ZNF678, SCUBE2, MCEE, SELENBP1, EVA1A, ZNF154, LRTM1, SLC35D3, MCMDC2, TMEM80, POF1B, NAALADL1, ZNF568, GLYATL2, SPP2, APOL6, LMOD1, FIMP1, CD163, GCOM1, TRIM63, HGD

Column: 41398_2025_3724_MOESM1_ESM.docx-3-gene_name
Genes (54): NPIPB15, ANKRD12, LMOD1, HLA-DRB5, CPEB1, CACNA1F, ARHGAP8, MYPN, WFIKKN1, HOATZ, OTOS, TTC39C, DRC10, HOXC10, COL8A2, ATP6V0C, OSER1, DLX4, DCDC2, IL12RB2, SLC25A31, TAS2R43, LMNTD1, PPIAL4D, TMEM232, C6orf132, TNNT3, OVOL2, OR52N4, CHRND, FGF2, ACOX2, CENPP, SLC2A14, C8orf89, SLC4A9, ETS2, LRRC74B, BTBD19, RUMY2, EBI3, PPP1R18, GPD2, SCRG1, GPR52, HMGN5, BST1, KCNJ11, FUT5, ONECUT3, LNX2, SLC7A5, DLX3, C9orf152

Column: 41398_2025_3724_MOESM1_ESM.docx-4-gene_name
Genes (41): HDAC8, AMMECR1L, CNKSR3, TPH2, H2AC4, TNFRSF17, ZNF33A, CD177, CACNA1F, TNNT3, LCN9, MRPS5, ENTPD5, OR52N4, IRX6, SGCA, CPSF4L, TIPARP, CFAP97D1, MYL11, DMRT3, MMAA, SEL1L2, GPR52, RAF1, ACKR4, SYTL2, MRPS9, RPAP3, HOXB3, POF1B, GPR183, SBSPON, GNG5B, CACNA2D3, HAS2, PPAT, IL17REL, FOXC1, HTR3B, FAM162B
